Paper: PMC10711645 (part 1 of 2)
Source: Rummagene, which extracts columns of genes from supplementary tables. Genes are given as human symbols even where the study used another organism, and not in the table's order.

Column: CTM2-13-e1512-s011.xlsx-circRNA-ACHN-Unnamed_3
Caption: and RNA‐Seq were performed in 786‐O and ACHN cell lines (Figure 2A and Tables **S12–S14**)  Supporting Information  Click here for additional data file
Genes (109): CTNNA1, NAB1, ATXN10, PRRG1, SPECC1, RALGAPB, RHOBTB3, LDLRAD3, DNA2, CCT2, UTRN, GDI2, RARS1, SLC8A1, CHMP4B, XRN2, HIPK2, HERC4, MKLN1, VMP1, ASAP1, OGA, PTPN4, ARAP2, ERC1, PCCA, L3MBTL3, DIS3L2, NPAT, RBM3, SRP54, FHIP1A, DEK, BARD1, VPS13A, LYST, DENND4C, MARCHF7, CSNK1G3, FBXW7, RABGAP1, ZKSCAN1, FOXN2, PMS1, HECTD4, BPTF, NR2C2, SHOC2, NUFIP2, NAV3, KMT2E, FAM13B, CDYL, STK39, ZGRF1, TET2, EPHB4, SP100, PTK7, MYO10, RAD18, USP31, ZNF638, SEMA3C, ATRNL1, ZC3H13, ELK4, CARNMT1, ZBTB46, NSD1, PARD3, MAN1A2, BCAR3, KDM1A, FBXL5, ANAPC5, LMBR1, KNTC1, ACACA, SCMH1, NETO2, RBM33, RNF13, NSD2, CNOT1, TUBD1, CHAF1A, TBCD, CDKAL1, HIPK3, TPP2, SLX4IP, GLIS3, SEPTIN9, CSPP1, SPTLC2, XPO1, SPIDR, ATP2C1, ALS2, TEX15, ANKRD12, CORO1C, FAT1, SETX, SCAMP1, STRN3, CCDC18, HUWE1

Column: CTM2-13-e1512-s011.xlsx-circRNA-786-O-Unnamed_3
Caption: and RNA‐Seq were performed in 786‐O and ACHN cell lines (Figure 2A and Tables **S12–S14**)  Supporting Information  Click here for additional data file
Genes (107): CSNK1G3, TRRAP, LSM14A, ZNF800, ANKRD12, ERC1, ZMYM4, CCDC146, SWT1, GNB4, BIRC6, VRK1, DYNC2I1, HECTD4, TBC1D1, RAD54B, CAMSAP1, NCOR2, PRKD3, CNOT2, BPTF, TASOR, MKLN1, CEP192, DNA2, HUWE1, CCDC6, PPP4R1, MAPKAP1, EFCAB13, CBFB, KIF5B, DNAH14, RAD18, CTCF, HIVEP3, UGGT2, OPA1, N4BP2L2, PCNX4, PRELID2, FAM13B, TMEM165, RARS1, MAN1A2, ANKIB1, XPO1, ANKRD17, BACH1, CDK13, NCOA3, MARCHF7, SNX27, RAB23, IBTK, NFATC3, MACF1, PTPRD, RBL1, CCDC18, GPAT4, CDK5RAP1, VPS13B, PEX1, SLC15A4, PTBP3, ERCC6L2, ROCK1, RBM33, BRCA1, CLSPN, MTCL1, PPIL4, RNF169, HP1BP3, TBC1D31, FBXW7, BARD1, CNTLN, AGTPBP1, PCMTD1, CEP162, POT1, KMT2E, FCHSD2, CPLANE1, SEC24B, PTBP2, GDI2, CRKL, PLOD2, PRKDC, TEX9, HIPK2, RNF13, PTK2, TNFRSF21, STAG2, LATS2, SETD3, SCLT1, CLN6, TET2, ZFHX3, SPECC1, SCAF8, DLG1

Column: CTM2-13-e1512-s004.xlsx-RIPSEQA_summits_table-Unnamed_8
Caption: Supporting Information  Click here for additional data file
Genes (532): GLS, IPMK, SRP72, RUNX1, CNOT3, OTULINL, GARS1, IL31, H2AX, UBE3A, MAPK8IP3, BMP8A, XPR1, CNOT11, LMOD2, EHD1, WDR1, APOBEC3D, MIDN, PPP6R1, CHRNB1, CXCL1, VAT1, RAB1A, DCBLD2, AXL, ALKBH5, UGCG, ATXN1L, ZFP36L2, SPRED2, IL17C, LRP10, EP300, APOL5, SOX12, TBC1D12, ADSS1, NPTXR, CEP170B, BBLN, RILP, DVL3, NHSL3, KPNB1, HIPK3, KRT80, AKT1S1, SRGAP1, YIPF2, KLF5, EPHX3, SAFB, SIRPA, GPR3, BICC1, KARS1, PIAS1, SRRM2, ZFAND2A, SMAD3, HSP90AB1, CAVIN1, SLC29A4, CPNE7, FAT1, TLNRD1, IL18BP, KIF3C, PRKAG1, NF2, TRIM25, CAPRIN1, SLC25A51, MYL9, TPM1, FSCN1, TARS2, PAX8, AHNAK, FJX1, UBR4, SNRNP70, SAP130, MTNR1A, LDB1, SLC8B1, FOXM1, CCN1, SRD5A1, HSD3B7, FAM131A, CBX6, ANO7, RARS1, FASN, PFKFB3, SHC1, C17orf107, EIF3B, ITGA3, CLDN1, STAC3, ANK1, RPS2, SLC35G6, MRPS27, GNS, PSPN, WNK1, PSMD3, UBE2G1, COL4A2, CNOT7, EEF1A2, PPP1R9B, CDK12, FOXJ2, SET, UBAP2L, KDM3B, CD74, SUPT5H, TMEM131, NPAS1, SCD5, PPP4C, KLF13, NCKAP1, LAG3, TAOK1, KIF11, HAVCR1, FBRSL1, PIP4K2B, MRPS10, QKI, RAD23B, PRAG1, MBD3, INTS1, EPS8L2, CSNK1D, NDST1, INTS2, PIGV, VCAN, CIC, YLPM1, KDM6B, C12orf75, NFKBIZ, GTSF1L, FLNC, MKI67, LMNA, BAG6, WAC, ETNK1, YTHDF3, ABTB2, IPO9, HNF1B, U2AF2, FDX2, SNRNP200, UCN, PYGM, PROCA1, TJP2, MSL1, POM121, WDR26, ABTB1, CCNK, MYBPH, MIDEAS, ENTREP3, PRRC2C, TTC36, RNF213, RUSC2, DCTN1, PABPC3, CBX4, PTPN11, NANOS1, CDKN2C, ADD2, GPRIN1, RBM33, PDGFB, RAB24, PHF2, CLEC2L, LRFN4, ZNF609, CCDC97, TTYH3, BAZ2A, TP53INP2, LOC124902694, KPNA2, PRRT1B, TEX52, SREBF2, ACP6, PTTG1IP, TOB2, DNLZ, ZC3H18, CAMSAP2, MYO10, SBF1, FBRS, LNP1, RBBP6, HNRNPU, CDK6, LAMP5, MBD2, NOLC1, PTPN13, YY1, CBL, HDAC7, USP9X, CCDC74B, SP1, MYC, HNRNPAB, TMEM214, GSPT1, LRRC3, SS18, MAPKAP1, TRNP1, GADD45A, TIMM13, LRRN4, MYL6, PLCB4, SMTN, IRAK1, SEC23IP, CHD7, NSD2, ANLN, ZNF207, NDRG1, MAP1S, ATXN2L, CYP27A1, NAT9, LONP1, ACSL3, KMT2D, PPIF, ZFP36L1, LRRC58, UPK2, PPP1R18, APOA1, TXNDC5, CACNG1, USP11, NHERF1, SND1, TOR1AIP2, SMARCC2, PRR12, TCOF1, PLEKHG2, PPRC1, PTPRCAP, PHB2, CTRC, FBXL19, TSC22D2, STAT3, C9orf152, LTC4S, IFT20, DENND4B, MAP7D3, TRIOBP, GRINA, USE1, TNFAIP2, HSPB9, ABL1, NPRL3, SP3, PAF1, IGFBP4, TRAM2, FIGN, TRIO, TMEM160, FAAP100, NRDC, NAT10, PTPN23, MTDH, MYOZ3, ELMO3, HCFC1, TGOLN2, FTH1, NOL7, PLD4, NCOR2, PROSER1, CXCR6, AMH, RPS16, TRIP6, CASC3, NAV1, PARP10, VEZF1, BASP1, CRMP1, TEX22, NUFIP2, SMIM24, GTF2I, MCM7, UBE2D2, GPN2, ANKRD52, SMIM29, SKI, HEG1, MTA2, UBE3B, JUNB, AMZ1, AMHR2, INCENP, SLC25A41, TGFB1, CDC6, SUSD2, PAFAH1B3, SDC3, SF3B4, HAS3, EHD4, SFSWAP, ANKIB1, MLLT6, ZNF554, MYOCOS, PNKP, ARHGAP17, EPAS1, SUMO4, IDE, SMPD4, ZCCHC14, TPM2, NCF2, ANXA11, TIMM22, QSER1, EHMT2, TMPO, BICDL1, SQSTM1, CRK, ANP32B, CFAP119, CALCRL, QTRT1, DDX17, HIPK2, PABPC1, SPRYD3, TEKTIP1, NSD3, CRIM1, RBCK1, UBXN4, KIFC3, AEBP2, FOSL2, NETO2, SACK1D, TMEM178B, LYL1, ARID1A, LEAP2, RENBP, PCBP1, CCNI, MAVS, FMNL2, MAFK, TOP2A, PPP2R5E, SLC6A8, HPS6, GPR84, TCF20, SCAF1, DAPK3, SHB, ELOB, ANKRD33B, CNOT12, CCDC85B, CKM, CAPN2, IFITM3, TNFRSF1A, ACTN1, EGR1, RPL36, DYNC1H1, NOP53, HDLBP, STK25, PKN1, BCL2L12, TMEM265, CD68, WDR81, YWHAQ, AVL9, RFX7, GUCA2A, SFPQ, ZFR, JPT2, SDS, TTLL12, SEC24A, SART3, SETD1B, PFN1, ATF5, ANAPC1, CRTAP, ATXN10, TNS3, AP5Z1, ZYX, BMP2K, MCL1, RAB35, USO1, STOML3, UBN1, ASXL1, PSMB7, MLANA, SHH, AP2M1, CD44, AMOTL1, RNF227, PNMA1, NANS, PPM1B, EP400, RAD52, MBD6, MBOAT7, SETD1A, AGBL3, VARS1, PEG10, DSN1, AHNAK2, PLK2, FOSL1, MBD5, UFSP1, ATN1, CACUL1, NUMBL, VIM, CIMIP2B, ARHGAP35, CREB3, LZTS2, SLAIN2, JUND, PDF, DUSP1, MBNL2, ADSL, TLK1, SFXN5, SP4, RTN4, FAM120A, CITED2, DUS1L, NUP153, PPP4R3A, HMGA2, BRD4, HNRNPUL1, ZMIZ2, SYNPO, QRFP, SMG5, IRF7, PITRM1, ZNF107, KIF1C, SLC39A5, R3HCC1, MED15, TFG, CLIP2, HSPB1, AMDHD2, ANO6, DNMT1, TRIR, RAB14, NFKB2, SEMA5A, MPZL1, CACTIN, CHMP4B, MTSS2, TMEM184B, TP53I13

Column: CTM2-13-e1512-s004.xlsx-RIPSEQA_summits_table-Unnamed_9
Caption: Supporting Information  Click here for additional data file
Genes (541): CLDN1, NRDC, PTTG1IP, JUND, SLC39A5, IL18BP, PTPN11, DCTN1, NUMBL, SND1, STK25, EHMT2, BAG6, GSPT1, TCOF1, ANKIB1, MYC, ATXN2L, MAFK, ANAPC1, MAPKAP1, BRD4, IPMK, INTS1, PPP4R3A, AP2M1, ABTB1, CDK6, PROSER1, RFX7, LRP10, CITED2, NAT9, MAVS, CACUL1, IRAK1, DNMT1, PPP1R9B, ABL1, AMOTL1, MT-ND4, SHH, PLD4, UCN, SLC35G6, APOA1, RAB1A, TIMM13, TOR1AIP2, NOP53, DYNC1H1, MYL6, ADSS1, CTRC, RPL36, TRIM25, CXCL1, BICC1, SEMA5A, UPK2, HNRNPAB, QTRT1, YIPF2, YTHDF3, CCDC74B, EEF1A2, PCBP1, CD74, SIRPA, WDR81, NCF2, PPIF, MBD2, CAPN2, KMT2D, CNOT3, ANO7, MKI67, PFN1, SP4, NSD2, SOX12, SRP72, KIFC3, USO1, LDB1, CLEC2L, HNRNPUL1, AKT1S1, GTSF1L, SMARCC2, IFT20, VEZF1, RARS1, MIDEAS, NPAS1, GRINA, TEX52, FTH1, CBX6, CKM, SMIM29, RAB24, DENND4B, SLC8B1, ARID1A, HIPK3, RAD23B, SCAF1, UBR4, KLF5, SET, CACNG1, PLCB4, TJP2, CEP290, SRRM2, BBLN, TOB2, VIM, STAT3, MED15, FOSL2, MAPK8IP3, PSPN, MT-ND1, ABTB2, NANOS1, AVL9, STAC3, PFKFB3, CPNE7, GADD45A, MT-CO1, MYOZ3, SMPD4, RBM33, MRPS10, MCL1, MRPS27, SMIM24, MYBPH, OTULINL, FLNC, PTPN13, SQSTM1, CIC, HSPB9, USP9X, NOLC1, SKI, NCKAP1, CASC3, TXNDC5, ANKRD52, CCNK, LEAP2, FDX2, CRMP1, LTC4S, CD44, PSMB7, LNP1, IL17C, LMOD2, CIMIP2B, ZFP36L1, SETD1B, RPS2, LRRN4, SP1, POM121, BAZ2A, ENTREP3, TGOLN2, FIGN, LONP1, YWHAQ, TMEM184B, PNKP, SDC3, SMTN, SUPT5H, HSPB1, CALCRL, CDK12, HNF1B, NPTXR, WDR1, JPT2, NF2, PPM1B, CCDC85B, TRNP1, SMG5, AMDHD2, LZTS2, UBE2G1, SREBF2, ACTN1, TRIOBP, HAS3, TCF20, YY1, RUNX1, PPP1R18, NFKB2, TNS3, NFKBIZ, PAF1, CHD7, ITGA3, CRTAP, TPM1, LMNA, MTA2, GUCA2A, ZNF609, R3HCC1, RNF227, ZC3H18, CCDC97, MBD3, NHSL3, ARHGAP35, PIP4K2B, ZNF554, GPRIN1, SART3, KDM6B, TGFB1, TEKTIP1, SUMO4, CDKN2C, EP300, SLC25A51, TMPO, TRIP6, TEX22, ATF5, KIF3C, PRAG1, PTPN23, TP53I13, MLANA, TMEM214, AMHR2, ELMO3, MBD5, AP5Z1, FAAP100, PROCA1, NCOR2, HSD3B7, MSL1, IL31, RTN4, LRRC3, CHRNB1, CXCR6, MT-CO3, LAMP5, PYGM, TMEM178B, KARS1, RAB14, MYOCOS, INTS2, LRRC58, PPRC1, APOL5, PHB2, SLC29A4, PLEKHG2, KIF1C, SHC1, PDF, INCENP, DUSP1, NAT10, CACTIN, UBE3B, ZYX, MLLT6, EPHX3, LRFN4, U2AF2, PARP10, MT-CO2, KPNA2, ATN1, USE1, ACP6, SS18, RAD52, PEG10, NPIPB3, PPP4C, DAPK3, NDRG1, TMEM131, TRIO, HPS6, CAVIN1, ATXN1L, IFITM3, MAP1S, GPR84, AHNAK2, AMZ1, FOSL1, HAVCR1, FMNL2, SNRNP70, SDS, CRIM1, BMP8A, CBL, TFG, EP400, ANXA11, MT-ATP6, HSP90AB1, SBF1, RPS16, WDR26, TLK1, BCL2L12, SETD1A, ANKRD33B, VAT1, MAP7D3, CAPRIN1, QKI, SLC25A41, TPM2, HIPK2, CNOT11, CD68, DCBLD2, VARS1, HCFC1, KDM3B, EPAS1, C12orf75, SEC23IP, STOML3, SCD5, C17orf107, TRIR, PDGFB, ADD2, QRFP, MBNL2, UBE2D2, TMEM160, KPNB1, FBRSL1, IRF7, HDAC7, ANK1, POU5F1B, ZFR, ATXN10, WNK1, TP53INP2, BASP1, SLAIN2, FAM120A, NETO2, CNOT12, PITRM1, SYNPO, SLC6A8, RAB35, PABPC3, ANLN, FBXL19, SAFB, SMAD3, FOXJ2, ZCCHC14, UBXN4, EIF3B, UGCG, EHD1, GTF2I, FBRS, SEC24A, PIAS1, CCNI, SFPQ, PAX8, PABPC1, UFSP1, RUSC2, FOXM1, JUNB, CFAP119, EGR1, IPO9, CAMSAP2, BICDL1, MTSS2, FAM131A, COL4A2, CLIP2, TARS2, MPZL1, SPRED2, YLPM1, ALKBH5, DDX17, PTPRCAP, PRRT1B, PRR12, FAT1, SFXN5, PRKAG1, LAG3, GPN2, MTDH, ZNF107, DNLZ, MBD6, SLC35A4, NHERF1, MYL9, CNOT7, TTLL12, TTYH3, SPRYD3, TBC1D12, FJX1, GPR3, SUSD2, PLK2, CSNK1D, TRAM2, IGFBP4, KRT80, TSC22D2, RBBP6, TIMM22, HDLBP, TNFAIP2, FASN, BMP2K, VCAN, AGBL3, EPS8L2, CBX4, UBE3A, SFSWAP, RBCK1, DVL3, TLNRD1, ANP32B, WAC, MCM7, NAV1, NPRL3, KLF13, UBAP2L, AMH, AXL, AHNAK, ZMIZ2, RNF213, SACK1D, NANS, HEG1, PPP2R5E, APOBEC3D, PHF2, CYP27A1, SAP130, IDE, DUS1L, MBOAT7, QSER1, MYO10, CEP170B, NUP153, ZNF207, NOL7, EHD4, ARHGAP17, ADSL, KIF11, ELOB, RENBP, CCN1, CREB3, GNS, PAFAH1B3, CHMP4B, CRK, SP3, TMEM265, C9orf152, PSMD3, FSCN1, NDST1, H2AX, AEBP2, HMGA2, SRD5A1, PIGV, ANO6, RILP, SRGAP1, SF3B4, SNRNP200, PKN1, GLS, TNFRSF1A, MTNR1A, ASXL1, ZFAND2A, HNRNPU, ACSL3, PPP6R1, LYL1, SHB, TOP2A, DSN1, NUFIP2, CDC6, UBN1, USP11, PNMA1, MT-ND2, TAOK1, PRRC2C, XPR1, ZFP36L2, MIDN, TTC36, ETNK1, NSD3

Column: CTM2-13-e1512-s004.xlsx-RIPSEQA_summits_table-Unnamed_18
Caption: Supporting Information  Click here for additional data file
Genes (780): WDR81, AP4M1, PHC3, SP1, SF3B4, AFF1, SLC39A10, BAG6, KIF13B, JMJD1C, LONP1, UBE3B, SRGAP1, RBCK1, TGOLN2, COG8, MAPKAP1, EIF2AK4, MAML1, NAA60, FOXP4, CNOT11, TMEM178B, SMG1, TNFAIP2, TBC1D12, RYBP, RAB14, SLC38A1, PEG10, USP9X, DDX17, GTF2I, SHANK2, CALD1, RUSF1, CMTM8, SET, PPP1R9B, SP3, HNRNPUL2, SPEN, PTMS, SCAF1, KAT6A, R3HDM2, TLN1, SSH1, BHLHE40, SEC24A, SUPT6H, MBD6, CUX1, FTH1, MYO1C, MYOF, UBE3A, SMTN, ZBTB20, FBXL19, SMG5, DUSP1, ITPR3, IGFBP4, BPTF, NIBAN2, INTS1, MICAL3, PTPN11, PEX19, H2AX, TANC2, WAC, ABR, FOXK1, SLC6A8, PLEKHG2, MGLL, POGZ, LMNB2, CD68, SNRNP70, CDK6, GLI2, NOL7, HNRNPAB, ADD2, EIF3A, MBNL2, SATB2, HIPK3, PAX8, PTPRS, GALNT10, LDB1, ARID2, KARS1, CCDC85C, PPP1R18, LASP1, E2F4, GIT1, TSC22D1, FLNC, ANAPC1, BASP1, DNMT1, PAXIP1, CHD3, TFG, TMEM123, TGFBRAP1, SIRPA, RPS2, PRR12, BICDL1, BRD2, IRAK3, AHR, CDCP1, NPIPB5, PTPN14, NFIX, THOP1, EIF4G3, TCF3, RUSC2, ATXN1L, SREBF2, U2AF2, ANKRD33B, TRIM8, STK25, FAT1, TNS3, KHSRP, YWHAQ, ZMYND8, CBL, AGRN, ABTB2, ZNF680, PAICS, GSE1, KDM2B, PHACTR2, IL4I1, CNOT4, SEPTIN9, FYCO1, LRFN4, YLPM1, CNOT1, SHISAL1, NHERF1, SFSWAP, RARA, GPN2, COL4A2, KRT80, TOB2, SIPA1L3, THBS1, PTPN12, SLC25A23, GSPT1, MYO19, JARID2, SEC16A, SHB, POLR2A, HIVEP2, TLNRD1, KIFC3, C12orf75, ZNF516, VPS37A, ATP6V0C, CNOT12, PRR11, SPARC, CIZ1, TMEM97, ATN1, LOXL2, EHD2, AHNAK2, PPRC1, SS18, RIPOR1, PACS1, SAPCD2, RAB11FIP5, HDLBP, CAPRIN1, FASN, CCN1, AMOTL2, ADCY3, FOXJ3, C19orf44, TRIP6, TCF20, MED1, NUFIP2, NAV1, ZNF207, TJP1, SMG7, APP, ASH1L, B4GALNT1, RBBP6, ICMT, YTHDF3, WDR1, ZMIZ1, MBD3, EP400, ZNF213, PARP10, PLK2, GPRIN1, GADD45A, PIAS1, NUP62, SERTAD2, HNF1B, FAM120A, FGFRL1, SAP130, TRIO, PLCB4, CAVIN1, CXCL1, RC3H1, EEF1A2, HSP90AA1, HMGA2, RAD23B, ATXN2L, MBD5, USF3, TOMM70, FMNL2, EVC, SETD1B, GTF2F1, ADAR, DIDO1, AEBP2, CDK16, SART3, PRRC2C, TP53BP1, ENTREP3, PPP6R1, ITGA3, CTDP1, SEC23IP, NUP153, YY1, CARD11, CORO1B, FOSL1, KIRREL1, POM121, HCFC1, LMLN, NUCLEOLIN, ARHGAP21, ZNF385A, HMGA1, RESF1, POLE, SHC1, TAB2, MTA2, PITRM1, HNRNPUL1, ARID1B, AP1B1, CREBBP, TAF15, ANKHD1-EIF4EBP3, DCTN1, UPK2, SP2, TOP2A, RFX7, TNFAIP3, SEC14L6, PABPC1, GBF1, MPRIP, NPRL3, ANLN, EP300, ENAH, HAVCR1, SBNO1, PFKFB3, MCFD2, ANKRD52, KLF5, ECE1, CRTC2, MACF1, STAU1, SNX8, TP53BP2, AFAP1L2, DLC1, MED15, PDGFB, CBLL1, EPN1, ARID1A, NACC1, TOR1AIP2, NSD2, SND1, KMT2C, EPAS1, INCENP, JUNB, SLC41A1, GLS, MSL1, NPTXR, RAB3B, ANXA11, CCNK, RAVER1, CABIN1, NDST1, POM121C, ZCCHC14, SACK1H, PARD3, RAB1A, PHRF1, RUNX1, LRP10, PIP4K2B, UBAP2L, DAPK3, HELZ, ADGRL1, WNK1, MTDH, COL4A1, ATXN10, ABCA3, ZBTB2, IQSEC1, CD44, HEG1, TXNDC5, GPSM1, MAP7D1, NREP, AMOTL1, EIF4G1, VAT1, REPIN1, ETNK1, MAVS, NFIC, ZC3H18, MED13, ZC3H7B, MLXIP, PTPRF, PXN, SH3D19, TRRAP, SMPD4, TRIM25, BAZ2A, ETS1, DHCR24, SRRT, NUMBL, IRAK1, CITED2, MAZ, PHF12, ARHGAP35, CLIP2, FGFR1, TGM2, PBX3, NCKAP1, LRRN4, HEXB, TBC1D10B, UBE2D2, SLC5A2, TMEM214, UBR4, SP4, SCRN1, MAFK, TRIR, PTPN13, CLINT1, PRKDC, PACS2, GLIS2, TTLL12, DCBLD2, NCOR1, CERS2, SNRNP200, RAB7A, NFATC3, L1CAM, PHF20, CFLAR, FIGN, MLLT1, DAG1, MLLT10, CHD8, GARS1, ANKRD17, SACK1D, BAHD1, FSCN1, PDXK, RAB5C, MYO9B, CCAR1, AFAP1, BICC1, NF2, AXL, LAMC1, TTLL4, MIDN, CBX6, PDF, ASAP1, MTCL2, SOX12, KMT2D, WDR26, FJX1, CEP250, SEC31A, WASL, BRD4, CASC3, TRIM14, TNRC18, CRIM1, ADORA1, PLCD3, EEF2, ZNF609, ZFHX4, CACUL1, PUM1, MED13L, ABL1, IDE, MARK4, ZFP36L1, SELENON, ELK3, LRRC58, ELFN2, TLK1, NDRG1, CHD9, SEMA5A, ZNF865, ZNF107, HDAC7, AFF4, NHSL3, NUP188, ANP32B, QKI, CENPO, NCKAP5L, SFPQ, MYH10, HUWE1, PKN1, EPS8L2, TSKU, CDKN2C, RAPGEF1, HIP1, QSER1, CCNF, TNRC6A, MYBL2, AAK1, RPL8, ASXL1, SMARCA4, SRCAP, MRTFB, MYO10, RXRA, SEC24B, FOSL2, ITFG2, PXDN, IER5L, SQSTM1, SH3BP4, MYLK, RERE, FAM120AOS, TJP2, UGCG, RAB35, RNF216, CCNI, GLI3, CAPN15, PPP2R5E, KIF1C, EXOC7, CDC42BPB, PIK3R2, CARM1, RTN4, TSC22D2, EFHD2, R3HDM1, SCRIB, ARHGAP23, THY1, PRRC2A, PFN1, ZNF598, FOXJ2, VPS53, SUPT5H, NAV2, FBXL18, RASAL2, TNFRSF1A, LMNA, MYH9, ZFHX3, DLG5, PRAG1, PCBP1, HSPB1, MZT2B, TRNP1, BRD10, ELK4, UBN1, WWC1, SAMD4B, NSD3, PSMB7, ANO6, FOXP1, ARHGAP17, RPRD2, MRTFA, CCDC85B, CEP170B, COMT, KIF3C, MYC, XPO6, KDM6B, TRAM2, NFAT5, LARP1, LRCH4, SF3A2, TAB3, SF1, NCOA6, MAP2K7, ILF3, GOLGA3, FZR1, BCL9, KLF13, TFDP2, FBRSL1, PLEC, ZNF678, ZMIZ2, IRS2, CHMP4B, PC, NETO2, RNF40, AJUBA, SMARCC2, FKBP4, HNRNPU, BCL9L, REL, CHERP, ZC3H4, CLUH, TCOF1, BMP2K, AKT1S1, PLBD2, TUBA1B, MBD2, MLLT6, SLC2A1, HSP90AB1, ZBTB4, C3, NFKBIZ, MIDEAS, KMT2E, AHNAK, RPS6KA4, KPNA2, CDIPT, EIF3B, RPTOR, TGFB1, SBF1, MAML2, KPNB1, PIEZO1, PCGF2, SETD1A, LRRC3, FHL1, CXCR5, FBRS, FOXK2, ACTN4, TAF6, ZFP36L2, PROSER1, STK40, FNDC3B, CNOT3, INF2, SCAF4, LZTS2, DDX54, PALM2AKAP2, PTTG1IP, SLC8B1, NF1, JPT2, PTPN23, RAI1, XPR1, SRRM2, MAP1S, CLDN1, EHMT2, CHD7, SPRYD3, KMT2A, PABPC3, PKP4, NCOR2, MAP4, SKI, JUND, PRPF8, SYNPO, DVL1, KDM3B, CSNK1G2, SPTBN1, RALY, IPMK, PPP4C, CBX4, ZNF142, HIPK2, TMPO, FLNA, NUMA1, ACSL3, SPTLC2, CTIF, EHD4, CRAMP1, ZYX, AHDC1, DLGAP4, FAM222B, ZFR, TET3, MAP4K4, NSD1, MAP1B, MINK1, CDK13, VCAN, MTSS2, KIF18A, SIK3, NEDD4L, DENND4B, CTSB, KAT6B, TRIOBP, CCDC92, ANKHD1, MKI67, DNAJB6, NEK6, HAS3, CIC, BLTP2, LARP1B, TMEM184B, NFE2L2, TPM1, DYNC1H1, VARS1, GSG1L, MICALL1, RBFOX2, QRICH1, PPM1B, WIPF2, PIP5K1C, TONSL, PPP2CA, RBM33, EHD1, TMEM91, FLNB, PDPK1, EGFR, NUP98, IFITM3, SHROOM3, APOBEC3C, MFN2, TTYH3, DVL3, GNS, EIF3F, SIN3A, FUS, HPS6, PHB2, MCL1, WASF2, USO1, GRINA, SLAIN2, RNF213, REXO1, PHLDA1, RAB8A, TNRC6B, CRTAP, MYO1E, STAT1, ZNF462, MPZL1, BMPR2, ACLY, ANKIB1, SDC3, TRERF1, FRMD4A, KCMF1, CPNE7, EGR1, FOXM1

Column: CTM2-13-e1512-s004.xlsx-RIPSEQA_summits_table-Unnamed_19
Caption: Supporting Information  Click here for additional data file
Genes (788): CORO1B, NEDD4L, FLNB, SELENON, POLR2A, FGFRL1, TJP2, CNOT3, PUM1, DLC1, NFAT5, SLC2A1, ARHGAP35, WWC1, FBRSL1, L1CAM, CCDC85B, WDR26, ZC3H4, ICMT, ACLY, IPMK, IFITM3, MT-CO2, SETD1A, TLN1, MCL1, MAFK, ATXN2L, FBXL19, ARHGAP21, SMTN, BASP1, NDST1, STK40, PCGF2, MYH10, UGCG, MYOF, RPS2, RESF1, SACK1H, GNS, COG8, ANO6, SRRM2, CLIP2, PACS2, PLK2, DCTN1, RBBP6, DVL3, BAZ2A, FOXJ2, YTHDF3, TAF15, SHB, ENTREP3, PAICS, BICDL1, NAA60, DYNC1H1, TSKU, HNRNPU, TLK1, ZNF142, FBXL18, TRAM2, CHMP4B, WDR1, BMPR2, BRD4, LONP1, TMEM214, GBF1, CCNK, SP2, CNOT4, EIF3A, ZMYND8, EFHD2, PLCB4, CASC3, GSE1, ZCCHC14, DIDO1, CTDP1, LRCH4, HDLBP, PDGFB, CITED2, EXOC7, RAB3B, ADGRL1, NCOA6, CDK6, GLIS2, KMT2D, ZBTB2, PRKDC, TONSL, CBX6, SYNPO, TRIR, R3HDM2, CHD8, UBN1, HPS6, NDRG1, SDC3, TRIO, CEP170B, ARID1B, ANAPC1, UPK2, NUP188, NCOR1, MYH9, USP9X, CUX1, SFSWAP, SEC16A, PITRM1, PFKFB3, QKI, SCAF4, EIF3F, PTPRF, AP1B1, RC3H1, UBE3B, CHD3, FJX1, TAB3, ZNF680, TANC2, CAPRIN1, GADD45A, DENND4B, AEBP2, TGOLN2, CPNE7, GSG1L, MT-CO3, PXDN, KIF18A, FMNL2, SF1, CENPO, GTF2F1, RAB11FIP5, PHF20, THY1, RPS6KA4, MYO9B, QSER1, TSC22D2, VAT1, CLINT1, JPT2, ABCA3, PACS1, HELZ, SNRNP70, ZNF865, TXNDC5, KIF1C, ATXN1L, SEC31A, LRRN4, CTIF, PTPN14, TMEM91, PLEKHG2, ZNF609, MT-ND1, REPIN1, RARA, TNFRSF1A, SEC14L6, SP1, CDKN2C, SREBF2, PPP1R18, FBRS, INF2, WIPF2, PBX3, PTPRS, RUSC2, SCRN1, HCFC1, HIVEP2, NFIC, MED13, SPTBN1, SUPT5H, TGFB1, FOXP4, KAT6A, SKI, PHB2, PFN1, NPIPB5, KIRREL1, NFE2L2, HDAC7, MICALL1, ZNF385A, PRAG1, ADD2, SPEN, SAP130, SET, SRRT, CD44, TET3, EIF4G3, MT-ND4, NFKBIZ, SIK3, ELK3, HSP90AB1, RBM33, PPM1B, SLC38A1, EPAS1, ZFR, CXCL1, ITGA3, SF3B4, DHCR24, ADAR, CCNI, SERTAD2, TOMM70, EHD4, MAML2, POLE, BHLHE40, WNK1, SETD1B, NACC1, PPP6R1, MTSS2, DDX17, R3HDM1, ZFP36L1, MAP7D1, MICAL3, SMG7, VCAN, AHNAK2, ANKRD52, CRTC2, PLBD2, EIF3B, REL, KRT80, CCNF, LMNB2, MED13L, PRR11, COMT, CACUL1, TGFBRAP1, PTPN11, ENAH, RAB35, ITPR3, KMT2C, TPM1, TNRC6B, KDM6B, LZTS2, MINK1, COL4A1, RNF40, AAK1, CRAMP1, TNRC18, PCBP1, HEXB, IQSEC1, KAT6B, SAPCD2, RAB14, NFIX, TMPO, ZC3H18, FSCN1, ITFG2, KMT2E, DCBLD2, RAB8A, TOB2, PEG10, SIPA1L3, TGM2, HMGA2, GALNT10, RTN4, NUCLEOLIN, HIP1, HNRNPUL1, PROSER1, PTPN23, FGFR1, SLC41A1, SEC24B, PPRC1, SUPT6H, SP3, CARD11, ANKRD17, CALD1, ZNF598, JMJD1C, ILF3, IGFBP4, WDR81, SEC23IP, STAU1, SMPD4, BPTF, NPTXR, TFDP2, CAPN15, TJP1, TRIM14, FLNA, APP, HUWE1, FOXJ3, PRRC2C, MYO19, RPRD2, POM121C, SLC8B1, AFF1, GOLGA3, PLEC, TTYH3, TOR1AIP2, PIAS1, HEG1, ETNK1, CDIPT, CDCP1, NAV1, RAB1A, DUSP1, PDPK1, HMGA1, SNRNP200, PC, LMNA, MAML1, POM121, FOXP1, PAX8, LMLN, SHANK2, TP53BP1, AJUBA, TRIM25, CCDC92, UBAP2L, CNOT11, TTLL12, PKP4, KPNA2, ZMIZ2, PEX19, RFX7, SND1, ANKRD33B, CREBBP, ABL1, CCN1, CIC, MYBL2, PALM2AKAP2, FRMD4A, ZNF678, ELFN2, ZBTB4, AMOTL1, ADCY3, MYC, MKI67, SS18, ZYX, ZNF107, NUP153, TNFAIP3, KHSRP, TCOF1, NIBAN2, RNF216, AHNAK, PRRC2A, ZC3H7B, LRRC3, C3, AP4M1, PTTG1IP, RAB7A, KMT2A, TCF20, NCKAP1, PARD3, CRTAP, MIDN, EHD2, TOP2A, NSD2, SMARCC2, PABPC1, ANLN, CMTM8, PPP4C, GSPT1, PSMB7, TNS3, PHLDA1, EVC, GIT1, EHMT2, SLC5A2, RPL8, MAP2K7, MAP4, NUP98, EGFR, PHRF1, HSP90AA1, ADORA1, ARID2, ANKHD1-EIF4EBP3, HIPK2, JARID2, GPN2, C12orf75, RERE, FAT1, PAXIP1, FOSL1, KLF5, TSC22D1, FYCO1, GPSM1, ASAP1, AMOTL2, PIEZO1, SQSTM1, MLLT6, MAP1S, CLUH, ARID1A, TAF6, DAPK3, STK25, AFAP1L2, FOXK1, CTSB, ETS1, MLXIP, SH3BP4, EPN1, POGZ, RAPGEF1, FHL1, PIK3R2, LARP1B, PRR12, CEP250, CNOT12, USF3, SMG1, SBF1, FOSL2, NAV2, IRS2, NHERF1, MBD3, ECE1, FAM222B, NF2, THOP1, RXRA, RYBP, CSNK1G2, CDC42BPB, HNF1B, MAVS, MT-ATP6, ANXA11, QRICH1, CCAR1, PPP2CA, FZR1, EIF2AK4, YWHAQ, EEF2, EP300, EHD1, RALY, MSL1, PHACTR2, MGLL, TNRC6A, ASH1L, ABR, THBS1, H2AX, FOXM1, COL4A2, EEF1A2, AHDC1, PPP2R5E, MYLK, JUNB, RASAL2, ZNF213, ARHGAP23, SF3A2, INTS1, SH3D19, TAB2, RUNX1, ANKHD1, MAPKAP1, LOXL2, RAD23B, EGR1, CBLL1, SART3, GLS, SEC24A, FAM120A, PRPF8, TRRAP, PARP10, SACK1D, SBNO1, FNDC3B, HSPB1, FKBP4, RIPOR1, ANKIB1, DAG1, ATN1, CERS2, USO1, CFLAR, CIZ1, DLG5, E2F4, RBFOX2, CCDC85C, ZBTB20, BAHD1, AHR, ACSL3, CBL, MT-CO1, CABIN1, BCL9L, HNRNPAB, TNFAIP2, PXN, CXCR5, SCAF1, PTPN13, GTF2I, WASL, SFPQ, PTPN12, VPS37A, AFAP1, TRIP6, AKT1S1, TRIOBP, DDX54, FIGN, MBD2, SNX8, RBCK1, MPZL1, NUP62, KIF13B, ATP6V0C, NCKAP5L, KDM3B, B4GALNT1, NEK6, MTDH, RAI1, TRERF1, MED15, ZNF462, INCENP, MBD6, PRRC2B, MTA2, MAP4K4, MBNL2, MACF1, IDE, BRD2, TMEM123, MLLT1, AFF4, SHROOM3, SRCAP, CHD7, DNAJB6, XPO6, FASN, SMG5, LRRC58, TP53BP2, IRAK1, BICC1, WASF2, C19orf44, ZFHX4, BLTP2, TBC1D12, UBR4, NSD3, MFN2, RAVER1, TLNRD1, MYO1E, SRGAP1, MAZ, MARK4, GPRIN1, SIRPA, FLNC, CLDN1, TFG, UBE3A, MIDEAS, ASXL1, NREP, CHD9, NPIPB3, LRP10, MRTFA, DVL1, CD68, TUBA1B, KIFC3, PABPC3, TRNP1, NHSL3, PLCD3, SMARCA4, ZNF207, PKN1, WAC, UBE2D2, SHISAL1, CAVIN1, ZFP36L2, MTCL2, TCF3, STAT1, RUSF1, TTLL4, BCL9, APOBEC3C, PHF12, NF1, MED1, MPRIP, FUS, FAM120AOS, JUND, ZFHX3, TMEM178B, SLC35A4, ANP32B, SOX12, SPARC, LARP1, BRD10, CHERP, MAP1B, NSD1, NOL7, SEMA5A, YLPM1, KDM2B, TBC1D10B, NUMA1, HIPK3, ACTN4, YY1, CNOT1, KARS1, SLAIN2, CRIM1, NUFIP2, PDF, RNF213, FTH1, CBX4, AGRN, HNRNPUL2, AXL, SATB2, MBD5, EPS8L2, CDK16, SLC6A8, PIP5K1C, SPTLC2, SSH1, ELK4, SLC25A23, SLC39A10, GLI3, CARM1, EIF4G1, LDB1, NCOR2, SHC1, KLF13, EP400, NUMBL, ARHGAP17, DLGAP4, BMP2K, MZT2B, MT-ND2, NETO2, KPNB1, TMEM97, TRIM8, GLI2, KCMF1, MYO1C, NPRL3, SAMD4B, ABTB2, U2AF2, MYO10, GRINA, FOXK2, BAG6, NFATC3, ZMIZ1, HAVCR1, REXO1, MRTFB, SP4, MLLT10, ATXN10, SIN3A, PPP1R9B, RAB5C, LAMC1, PHC3, PIP4K2B, VPS53, IL4I1, IRAK3, HAS3, IER5L, MCFD2, KIF3C, VARS1, SCRIB, PDXK, LASP1, ZNF516, DNMT1, LRFN4, CDK13, PTMS, RPTOR, XPR1, SPRYD3, TMEM184B
